Paper: PMC9825010
Gene lists read by software from the paper's tables and supplementary files (Rummagene). Names were converted to human gene symbols, whatever the organism studied; row order is not kept.

Column: 13024_2022_Article_592.nxml--Chr
Caption: We utilized a cohort of 44**1**  Description of genome wide significant SNPsP17KCNN2RFX7SLC9A9STRN4SCINNPAS319APOEAPOE/APOC1APOE/NECTIN2
Genes (8): SCIN STRN4 RFX7 APOE NPAS3 SLC9A9 KCNN2 OCA2
